Source: Rummagene, which extracts columns of genes from supplementary tables. Genes are given as human symbols even where the study used another organism, and not in the table's order.

Genes (18): A2M APC BNC2 CRHR1 ETFA GLI3 GNAI1 HSDL2 KCNN2 MIA3 NOTCH1 NOTCH2 RBP1 REEP5 SECISBP2 TIMP2 WNT4 ZFAND5
Column: gigabyte-2025-161.nxml-Table_2-Gene_name

Paper: PMC12308067
